Gene lists read by software from the paper's tables and supplementary files (Rummagene). Names were converted to human gene symbols, whatever the organism studied; row order is not kept.

Genes (226): PTPRJ, UFD1, TNRC18, WNK1, SYCP2L, USP3, ZCCHC2, CHD7, BRD3, C11orf58, L3MBTL3, PMF1, HOXD4, DNER, TGFBR2, MLN, YBX2, PNP, BRME1, CPEB4, TMEM169, ETS1, MCM8, GPCPD1, TIPARP, DDX5, TBC1D1, CPNE1, SLMAP, SV2A, SH3PXD2B, BABAM2, SPRTN, GAB2, ZNF208, SPRY4, ERLIN1, NLRP4, FSHB, ACSL1, ADSS2, NAMPT, EIF4E, TP53BP1, BTBD1, ETAA1, ESRP1, TRA2A, ITIH3, GSTM4, PPIH, PIWIL1, RBM46, PEX5, ZNF275, DNAJC7, USPL1, NADK2, CHAMP1, TDRD3, SOD2, REV3L, ZXDC, SERAC1, RREB1, ING4, NLRP11, PPP5C, GMPR, UIMC1, ZNF704, CCNT2, ACSL3, TOP3A, TFAP2C, ABHD12, ZNF728, CBFA2T3, ZNF91, BRCA1, ANKRD30A, TMEM86B, IKZF2, DNA2, BMP4, MTNAP1, SPTSSA, NDUFV3, FANCM, ZAR1, ATCAY, DEFB125, PRIM1, RIF1, FANCA, SCAP, TP63, DNAJC11, BAG5, SCCPDH, SNTA1, PPP2R3A, OPA1, ADNP, GK, LBR, PRRC2A, SIRT1, STAG3, PPM1B, U2SURP, DMRT1, ZFP42, IGFBP1, RPA1, GET1, MAP2K2, DDIT4L, ARID3B, CPEB1, IGF1, H2BC11, MSI2, EBF3, RASAL2, TENT4A, RAD18, TNPO3, USP34, MSH6, GJA1, DIDO1, USP7, CHEK2, LRRC32, PPARG, RBM25, SLCO4A1, TRIM33, RPAIN, HEATR3, BCL2, APOLD1, WWOX, ANAPC4, HELQ, APTX, RTEL1, ACSBG1, DPPA3, PPP1CB, WT1, SRPK1, EAPP, ZFPM1, FIGNL1, INO80, MCM10, FTO, HAPSTR1, BCL2L11, RBBP8, ZRANB1, EFHC2, OOEP, PRKDC, CNNM2, HELB, TSC22D2, HLA-DQA1, BRCA2, UPRT, MON1A, PFKM, GSPT1, FGFRL1, CALCR, ELAVL2, KCNQ1, SRP9, IPO8, FANCB, BMPR1B, GCKR, RIBC2, ARID3A, RNF220, PARL, NMRK2, PELO, RBM26, SACK1F, ERBB2, DEPTOR, CIT, OR5V1, ESYT2, ZNF638, ARHGEF18, SLC25A12, GEMIN5, RNF44, UQCRC1, IPO7, GNAS, INHBB, BOD1L1, TASOR2, SLC66A2, UBXN2A, ACACA, DENND1A, KLF10, YBX3, CDIP1, RUNX1, BIRC6, KDELR3, FIRRM, NOBOX, FBXL17, BLK, EXO1, EIF4EBP1, KPNA3, TMEM120B
Column: Table_1.xlsx-Sheet1-Annotation
Caption: total of 290 OARGs were identified from the study of Ruth et al. ( **Table S1**)  Click here for additional data file

Paper: PMC10027938
